Paper: PMC8409409
Gene lists read by software from the paper's tables and supplementary files (Rummagene). Names were converted to human gene symbols, whatever the organism studied; row order is not kept.

Column: CAS-112-3722.nxml--Gene
Caption: by LC‐MS/MS. rBC2LCN‐positive glycoproteins expressed in PDAC were selected via the following strategy (Figure S**1**)  rBC2LCN‐precipitated membrane glycoproteins in pancreatic ductal adenocarcinoma (PDAC) identified by LC‐MS/MS analysisITGB1LAMP1PSCASLC3A2SPTBN1CD44CD63CEA/CEACAM5CEACAM6GLUT1TFRCMUC16
Genes (11): CD44, CD63, CEACAM6, ITGB1, LAMP1, MUC16, PSCA, SLC2A1, SLC3A2, SPTBN1, TFRC
